Paper: PMC10840194
Source: Rummagene, which extracts columns of genes from supplementary tables. Genes are given as human symbols even where the study used another organism, and not in the table's order.

Column: 12864_2024_Article_10052.nxml-Table_1-Gene
Genes (22): ACAN, ADNP2, ALOX15B, ANGPT2, ANKRD2, AOC1, DOCK8, F10, GATA5, GLB1L2, IFT140, KCNN3, LRFN2, MLXIP, PCNT, SCUBE1, SGTA, SH3BP2, SLC41A3, SLIT3, STRADB, TMEM260
